Paper: PMC3986716
Gene lists read by software from the paper's tables and supplementary files (Rummagene). Names were converted to human gene symbols, whatever the organism studied; row order is not kept.

Column: pharmaceutics-02-00199.nxml--Formulation_Code; pharmaceutics-02-00199.nxml--Formulation_code
Caption: Kinetics of in vitro release of carvedilol from the asymmetric membrane CapsulesF9F8F7F6F5F4
Genes (5): ATP5PF, F5, F7, F8, F9
